Paper: PMC11089376
Source: Rummagene, which extracts columns of genes from supplementary tables. Genes are given as human symbols even where the study used another organism, and not in the table's order.

Column: mmc2.csv--Row_names
Genes (2117): ASNS RASA4 EPRS1 TMC6 SLAMF9 EEPD1 FHL3 BATF TNS1 NDUFV1 SH2D2A MAPRE3 KLHDC3 MGLL RFFL GCHFR EVI2A CPAMD8 BET1 ATP13A2 BMAL1 TUBGCP3 KIR3DL2 LILRA1 RIPK3 TM2D2 GLUL POP7 SELENOK SH3BGRL POLE3 GLMP PRDX1 ANXA5 BRD8 TMC8 AGTRAP CBLB PASK IRF2BP2 RBBP8 SNX20 SUSD6 FOXN3 IARS1 TSPYL2 SDCCAG8 RENBP STAG3 FLT3LG SAP130 IL6 TNIK DNTTIP2 ANXA2 MKNK2 ZBTB10 TP53I13 LIMK1 RASAL2 HERC1 C5AR1 TALDO1 SLC7A1 DDX11 RAB3IP ACTB TSC22D1 TBC1D2 ABL1 BTF3L4 ELP2 MGAT1 SLC17A9 CKAP4 ARID5A WTAP GPNMB DNMT1 IER3 CITED4 KCTD7 CSF1 DNAJC3 USP12 CXCL3 PRKCI DPYD DDIT4 JUND NUCB2 MTHFR OSGIN2 VNN2 RAPGEF2 MYO1E WDR6 PPIF TDRD6 DAGLA HSPA1A CAMK2G YAF2 RTN2 SPTBN1 APMAP CDC42SE2 RRAGD CASP1 RHEB TP53BP2 TPST2 CCL7 ADPRH STK32C PLPP3 UBL7 NFKB2 CAPG TWF2 INPP5D REL USP21 NFKBIA PLBD1 MSANTD3 RHOU PHF23 CDK19 SLC1A3 SPP1 GLCCI1 CSF2 ZBED5 NT5C3A CD180 BLM CYB5D1 IFNGR2 TIPE1 ENGASE LDAF1 ENG ESAM CPNE2 S100A11 TKFC RAP1B XCL2 P2RX4 LPCAT1 PPP5C IVNS1ABP MTURN EHD1 ETV3L RASGRP3 PELI1 JDP2 BTBD19 SYN1 PDK2 SLC23A2 NPC1 MMP19 GADD45A RFX1 CARD6 FCN1 PLXNC1 NAMPT FBXW4 COX17 RNF113A PBX4 TIMP2 RERE MAP4K1 TECR NFKB1 NCKAP1L DERL3 CCL2 CMTM5 PRKCH CD44 RRN3 TNFRSF21 TMEM51 CLEC1B AIF1 EXT1 G0S2 MCM5 CCR7 PI3 NR4A3 NUDT14 ORAI3 ADAMTS10 BLTP2 TPP1 ADCY3 F3 PGGT1B RIPK2 FADS3 ADGRE5 RAB32 LRRC25 C1QTNF1 ITPR1 LBH SERINC2 ADAM28 BCOR TARS1 ADA2 MPEG1 ZC3H11D DUSP3 C1QTNF12 SIRT6 FCGR1A MZT2A LLPH AK4 DUSP4 PNRC1 CHMP6 RAB2B MYO1F HES1 CCDC85B LILRA6 PHKG2 PLAGL2 LAMB3 FCGRT ETS1 IFITM1 ZNF331 RDX FAXDC2 NR3C1 RRAD RWDD1 DAB2 BBIP1 YBX3 COA6 MX2 SPINK1 GOT2 MAP3K14 GPRC5A CSF2RA PPA1 DCSTAMP SHMT2 CD101 AEN NDUFAF2 MCOLN1 PTGS1 ITGB8 PROSER1 CTSA HNRNPC ZNRF2 CYP1A1 DNPH1 CASP10 FAM131A EBI3 SLC2A1 CXCL10 SESN3 DHCR7 MEFV MFSD1 TMEM185B TRMT5 CTDSPL2 MAPK13 PLAUR P2RY10 SYNPO2 RASAL3 HGSNAT MMP23B LCP1 COPRS FERMT2 RABL3 NFE2L2 RRAS2 PILRA ITGAL SLAMF1 NT5DC2 SMYD5 DHRS9 PTGER2 PPM1M RNF5 RCSD1 PHAF1 ST14 ASTL TSC22D3 APOBEC3G PLK3 ZNF385A PTGDS DENND4A PAM IFFO1 PI4K2A RPS27L ITPRIPL2 ADAMDEC1 EML4 NABP1 PLCD3 GNAQ IGFBP4 LMO2 LSS SMPDL3A RRP7A CRYZL1 YWHAE CEBPD IL18RAP PHF19 SLC66A3 FKBP11 ZNF276 HES4 TOB2 MPV17 CHAC1 DPH7 CLSTN3 VENTX STIMATE DBI TSPOAP1 WDFY3 GBGT1 TMEM120B H1-2 RCAN3 DHRS3 RAP2C STYXL1 TBC1D30 IRF4 RCN2 SPSB1 CCZ1 MYL9 CHST2 ANAPC13 TMEM106A ASAP1 HBA2 TUSC2 ARHGAP21 ZNF274 MDGA1 PLEK MINK1 SHISAL2A ZBTB44 SH3BP5 GBP2 MAPKAPK3 ACVR2A HLX SECTM1 AQP3 TXLNG EMB MELTF GAS2L3 ZC3HAV1 IFIH1 KLF12 HERC5 KDM6B RPAIN TEX10 JADE2 GFM2 SLC25A19 GARS1 SNED1 KLRK1 RNF126 SIGLEC9 NHERF2 ADCY7 SGMS2 DMPK HYCC1 HAPLN3 EIF1B TNIP3 JAKMIP2 SEPTIN6 USE1 IL36G NXT1 CFB PNPLA1 PARP8 SMG9 ZBTB43 MGAT4A ISCA1 ARHGAP5 PTPA PDIA4 POLR3E MPIG6B FOLR3 CNOT6L TMT1B GORASP1 CD14 WHR1 PLCXD1 SERPINB2 ELK1 GADD45B GRAMD1B RIGI CEP89 ARPC4 FGR PLAT SIGLEC10 MTMR11 SEMA7A CTSB JOSD2 DUSP2 METTL17 KCNMB1 APP GCLC NEIL1 SELENON KLC2 SLC35E3 F13A1 SPINDOC GGA2 LAMP3 TREM1 SLC12A8 RP2 TXNL4A N4BP1 CST7 RNF144B WIPI1 SIAH2 LTA SUV39H1 NME1 INHBA RNASE1 CABIN1 RASA3 SLC25A22 ATP6V1A SAMSN1 NISCH HIVEP3 SLC7A5 ANO6 NPTN TIPRL VPS29 DENND1C TMEM138 SLC36A1 NCF2 PDCD1 ALOXE3 TNPO1 IFIT3 SLA2 LIPN TNS3 GPR68 ABLIM1 KAT6B MCTP1 PIM2 TNFAIP2 SLC1A4 SEMA3C ZNF668 MT1X SELENOM CDK2AP2 PPP1R15A TMEM40 AK6 SNRPN IGF2BP2 CREB5 HERC6 BCL2L1 PPARD INTS6L POU2F2 NUMA1 CXCL2 STX4 NFE2 PKD1 PARP1 CD36 TM4SF19 KIN EIF4EBP3 CLEC5A C9orf72 COQ10A GTPBP2 KCNN4 EHF PDE4B E2F6 ADGRE2 VAC14 LDHB SFMBT2 SLC16A5 ANKZF1 FH SYTL1 GBP3 LMAN1 SLC22A1 GZMM GDE1 SIVA1 ADAM9 DNASE2 TAFAZZIN DNAJB9 NOP56 F8 LSR TMEM38B NEDD4 PHF11 APBB1 CLEC4E MAP7D1 LLGL2 SMCHD1 RCN1 OAS3 ANKRD9 SLC17A5 NPHP4 IL18BP LYRM2 UGCG OSCAR PHLDA1 ICAM5 KANK1 NOP10 TCF7L2 PLEKHO2 TAF13 CDKN2B LY6G6F MRPS34 MACO1 IFI27L2 MXI1 SIGIRR BASP1 TOB1 SMC4 NLRP3 USP20 ITGB5 GTF3C1 POLR3D NFKBIZ BANP RBM38 GALT ACSL4 PPP1R16B PELP1 SERF2 LTA4H ARHGEF11 LDLRAD4 CDIPT SH2B2 PDXK CRIM1 ITM2C GTPBP4 SPOCK2 PYROXD1 FUCA1 KIAA0930 KCNJ15 ADAM19 NT5M RAB21 UBAC1 DMTN FLVCR2 IL4I1 DDX21 TUBA8 RBKS OSTM1 SH2D1B CCT5 CSF3 GBA1 GZMB PRPF3 UAP1L1 GOLGA8B KIF13A ARHGEF1 LMNB1 ABHD14B TCF3 DLD SLC43A3 LIMK2 MAFF CD300E NFAM1 CAPN15 LAMTOR1 CCDC69 SNX16 CYB5R2 CD79A S1PR1 TTC7B TLR1 FPR3 GCKR MTHFD2L GPR137B ZNF296 NR1H3 OCIAD2 PELO IFITM3 PXN CREB1 TUT4 GK UVRAG UBE2D1 IFI6 PTPN9 GSR STMN1 EPB41 ABHD2 CTSW MAP3K7CL TMEM54 TRIP10 SLC41A1 DHX34 H2AC6 CLPX SGF29 CBFA2T2 NUSAP1 FBXO8 FCRL3 GPR18 GNPTAB CD69 VMA22 ABI3 NAGA REV1 GRK2 IL7 CXCL5 INPP5F PLA2G7 PPP2R5B RRP1 MAP3K5 GP9 TNFRSF25 SLC25A34 STARD4 PPBP AMDHD2 CELF2 RAD23A ERICH1 SNRNP200 STAT4 GCH1 TGFBR2 FOXP1 TLR4 TAGAP PF4 ARAP2 LYZ POLR2A RDH13 PDSS1 ZNF821 IRF5 SLC7A11 TSPAN4 HIP1 RBM17 NEK6 SEPTIN1 RIT1 PPP1R15B TGFBI JCHAIN NLN ABTB2 KLHDC2 SGTB CALHM6 CXorf65 ARRDC4 VPS26A SPG21 ACSL5 NBN KLF16 GNG2 MRPL9 ZBTB18 OSBPL3 GRINA PATZ1 EBF1 ZNF516 CDC42EP2 RHCG TRPV2 POLB MOB3C UROD OTUD1 ATM RAB1A PLTP IL11RA MTIF3 INPP4A RGS2 LRP12 ULK1 PTPRCAP AMPD3 IQSEC2 MEN1 NR1D2 SLC7A7 TOP1MT STK26 GSTO1 CPSF2 SPEN ARAP3 XBP1 SYNE2 LIMD2 FAM53B EZR EDN1 WDR47 BMI1 THAP1 PLCG1 ASPH DBF4 SIPA1 B4GALT1 NT5C2 GFI1B ANKH PTGR1 NCR3LG1 BCKDHA TUBB1 C12orf57 ITGA4 IL1RN TASL MLH1 RCBTB2 BIRC2 NEU4 SERPINB8 UBE2E2 PHC1 AGFG2 RPUSD1 GLA FCER1G TMEM273 BAZ2B ADA TDP2 IDS EPG5 AKNA WEE1 ABHD16B SCD RPRD2 MAP4K4 VAMP4 CCDC28A KYNU POLE PSMA6 PPP4R2 SPN IMP3 ATF7IP2 POLR1F UPP1 PSIP1 DMWD TNFSF14 ID2 IL2RB PDK1 TTC39C YIF1A CD59 ZFX NFE2L3 BCL10 MUC1 OSBPL5 YRDC ADCY9 GRK3 CUEDC1 SLC1A5 NECTIN1 EGR1 AP5Z1 GJB2 ATG16L2 TNF CCPG1 PLAU PTK2B LGALS3 TOM1 FLNB COQ8A UPB1 ZC3HC1 APOBEC3F GATA3 SQOR CCDC157 ZNF503 SNN BCL2 COL7A1 SPART FOXO3 FUCA2 BST1 CDC25B SWAP70 TRIQK LARS1 ETS2 CDC42EP3 MUTYH TESPA1 CEP78 GPR157 BBX RUBCNL DCPH1 ATP6AP2 DGCR6L NKG7 MS4A14 MAFG RIOK1 CARS1 CARD16 SLC7A6 KCNJ2 SLC16A3 BCL2L12 PRKAR2B PLAC8 MLLT10 MMP14 NDE1 THBS1 BPGM CYP3A5 BLNK YLPM1 INTS9 STARD3NL CYP1B1 ZNF438 NARF FNDC3B TRMT6 HDAC2 PID1 LMBR1L PPARG NQO1 RASSF1 HSH2D RHOQ POMT1 ADAM17 STX12 MRPL52 OSGEP MRFAP1L1 CASZ1 IL27RA RNF26 PDE7A GPR108 TRABD GNPDA1 DPYSL2 FNBP1 PMP22 EREG SFT2D1 ALOX12 MTF1 DUSP16 S100A9 CBX4 LTBR DNASE1L1 CSTA GLRX3 FERMT3 MMP10 ATXN7L1 TMEM88 RGS12 OSM MAP3K8 PHGDH ARHGEF40 FYB1 SPNS1 ZFP36L2 ALKBH6 ZFYVE16 NCOA7 TMEM250 RNF13 SESN1 MGST1 SERPINA1 PEBP1 OXR1 LY96 NXT2 SFR1 BCL2L11 GMEB1 IL18 LAMA2 TPRA1 ATXN3 PHF12 THEMIS2 SAMD3 ABCA2 CD93 MRPL44 STK17B PTRH2 RAB12 ST3GAL6 SLC9D1 AUTS2 DDX24 SMS IL20 ADORA2A PIGH CORO7 MRPS10 CARD11 CDC14A HK3 CXCL9 IL1R1 MAP1LC3A SYTL3 EPM2AIP1 VPS37C MARCKSL1 ATOSA PDK3 LTBP4 ZEB1 HCAR2 CAMSAP2 KIF22 CD48 ENDOG KCNAB2 ATRX ETFA SLFN11 PFKFB3 TENT5C ARL5B WSB2 DNAAF1 LEPROT HPN RNF130 DUSP8 TANGO2 RNF215 FSCN1 FCAR CACNA2D4 HELZ2 NKTR AK1 NCAPH2 XCL1 DYRK3 MGAM DRAM1 HMGCL MTHFS FGL2 PRR5L NIFK WIPF1 SRPK2 ZNF277 GTF2IRD2B ST6GALNAC6 KRT5 CAMK1D STX7 HBEGF IER5 GRK5 TTC3 CALM3 TNFRSF18 XPO1 SESTD1 CANT1 CTSL PURB HMCES DESI1 PRKX HEXIM1 CAVIN2 VAMP1 COMMD5 TLR2 ADGRB1 BCL9L INSIG1 FOSL1 BZW1 CHMP1B ATP2B4 WDR74 CSRNP1 PROZ LYSET PTEN SIGLEC15 CDCA4 FPR1 CCDC88C TGIF1 H1-0 TRAF4 KPNA2 PAPSS1 HSPA1B SLFN13 NAB1 IL36RN SRPRB TMEM123 RBM47 ADTRP TNRC6B CYB5R4 RAP1GAP2 CSNK1G2 NUP210 MRAS ABCB1 PNPLA8 LBR FAM78A SLC35E4 KIAA0513 NUMB SEL1L3 PRR16 CYCS TSPO CD40 ZC3H12C TRAF3IP2 SLC49A3 EIF4ENIF1 FSIP2 FLI1 HIP1R MTFP1 TPM2 SLC15A3 ATG2A HIVEP2 COPS7A PRKACA CHST12 RNF19B SIRPA CASP2 SPRING1 PLAAT4 EPS8 ENOSF1 CDKN1B OAS2 MAML2 CFP ANKRA2 CCDC86 BCL6 CD68 S100A6 NUP133 CHCHD7 IRF1 CMPK2 CXCR4 PMM2 IRF8 TREML1 SERTAD2 ITPKB RGS14 RRAGC LHFPL2 CIAO2A MAP2K3 FTH1 BACH1 LRIF1 CD4 DHX58 LEPROTL1 WBP2 ARSB PDGFB ADNP2 SPON2 SESN2 TSEN34 SDC2 TTC4 IFI30 ATP13A3 RSAD1 YPEL3 RASSF4 WHRN CDR2 PCED1B ITGA1 COL18A1 REPIN1 LYSMD2 BMF MIA3 UBLCP1 NDUFV2 RGS1 MMP1 NID1 GASK1B ZNF697 ZC3H12A TLE5 ZNF358 ENC1 TFPI2 CIZ1 HBB GOLGA8A GSDME BCL2A1 SETD3 GAPT INIP DNMBP FLCN TXNRD1 DNLZ ATP6V1H CREG1 MPHOSPH6 FBXO30 TNFRSF9 RALGAPA2 MITF XPC TMEM52B MR1 TLR5 RNF166 MPZL1 HS3ST3B1 REXO2 RASGRP2 NCKAP5L CFAP36 BAG3 SDSL GALNT6 MAD1L1 ST3GAL4 ZDHHC7 POLRMT COPS7B ARMC7 ZDHHC11B CD163 CHMP5 PIK3IP1 LYAR SLC15A4 AVPI1 PACC1 CRTAM PLXND1 LYRM4 MAF BAD PEA15 TEP1 C2CD2L SERPINF1 DTX2 SYK CCR5 PIGA TLNRD1 SCML1 GOLGB1 MRPS24 MRPS6 THYN1 IFIT5 DDX60 SIPA1L2 MFNG IL24 SNX8 CEP135 IL1B PDCD4 WDFY1 GPHRA NSRP1 ITGAE NR4A2 RAB29 CLEC12A ERBIN CYB561A3 M6PR PTPN7 EVL LPCAT3 PLEKHM2 ELOVL1 ARPC5 PSMD5 RPP30 AMZ2 CLIC3 CRY1 KLHL12 IRAG2 RINT1 CDK14 PLEKHF2 SLFN5 ATP8B4 PPP1R13L TIPARP PGGHG HACL1 PCK2 NPL PFKFB4 BUD23 SEC22C FAM149B1 TCF7 FCHSD1 CLEC4A PHLPP1 UBASH3B KLHL22 CHSY1 MID1IP1 CPSF1 DEXI MAFB C6orf136 DNAJA4 PNP PPT1 RNF185 LPL NFKBID CCR1 CLEC2B TICAM1 SORL1 CERS4 TMEM230 PHLDB3 SIRPG SEC61A2 RCN3 FAM222A HDAC9 NFIL3 C1orf122 B3GNT5 GATA2 SH3BP2 PSTPIP2 ATP2A3 FAM50A TNFAIP6 LACC1 POLD1 HEY1 PCNA FCGR2A ZNF428 RREB1 ZNF219 INPP1 TSPYL4 TMEM14B AZI2 CNOT12 RAP2B DGKD SLC25A38 ANXA4 CXCL8 PDE8A NTAN1 TBL1X ATF3 SCN1B TNFRSF1B SNX27 MOK SSH2 UBC ATP6V0A1 SARAF ADGRE1 SNRPB2 XIAP PSMD7 VASP DCAF5 ACAT2 GSE1 PVR MARK3 SGPP2 ZC3H12D ODF2L PFN1 SLC3A2 SLC38A7 GP1BB EIF2S2 TAMALIN SINHCAF SLC44A2 NUCKS1 MCM4 LZTS3 FFAR2 STAT5A PI4K2B LCMT1 GM2A LSM4 YPEL4 PIM3 LYRM1 DOCK9 CREM LMTK2 CFLAR ATP5PO EOGT OGFRL1 APEX1 MTHFD2 PACS1 SLC37A2 NEU3 CFAP20 HMOX1 KDM2B PRKCB SLC12A7 CALHM2 ICAM4 TMEM132A CACNB1 IL2RA TIMCC RNASE2 NRGN SLC41A2 DYRK2 SUMF2 CENPC MSTO1 PER1 SLC35H1 IK FOXO1 BICDL1 PTP4A1 RNFT1 RND1 PDS5B MRPL15 BTG3 PIK3CD BTK IFNGR1 DCAF8 HEBP1 TMEM243 VPS51 NFATC2 AREG TBC1D9B MXRA7 KCNA3 SEC31B MS4A7 FAM20C PPP3CC CAMKK2 ARHGEF2 PISD MTMR1 RHOH ZNF784 IL6R GARRE1 SERTAD3 HAUS8 TNFRSF1A APOBEC3D DTX3 RHBDD3 GNS H2AX SCARF1 NIPA1 UBE2E1 IRAK3 GTF2F2 TXN KATNB1 SH3BGRL3 IDI1 TRMT44 HTATIP2 CTDSP2 UBE2R2 ISCU NHERF1 BBS2 TFEC TARBP2 CKB PIK3CG BIRC3 E2F3 RRAS ELOC TSEN54 ITGA2B TOGARAM2 VAV2 P4HTM CSF1R WHAMM PIGV MAP3K20 CHMP2A SETDB2 TRPM2 ST3GAL1 LILRA2 PTGIR OLIG2 RORA LATS2 DPY30 ESYT1 RIN2 SEPTIN5 SIK1 BCL11A NUP188 TMEM263 S1PR4 COMT TBKBP1 ADD3 BAALC DCXR ATP1B2 IL15RA GPR84 CD63 GIT1 PPP2R5C RFNG IL1A TRIM16 LITAF PAX8 PRPS1 ARHGAP10 EZH2 CORO1A NASP XKR8 STX11 CDS2 OSGIN1 CDK17 STIM2 NEDD4L IQCN MLH3 C6orf120 PHACTR1 KDM4B TMEM245 MMP9 FLT1 MSI2 AP3S2 GATAD2B CPVL PDE4D CASP8 RGS18 GRB10 ITGAX EVI2B ATXN7L2 IL23A ABHD17A CD80 ARHGAP30 NUP58 BRD3 ATP6V1F ASGR2 EIF4EBP1 SIDT1 SERPINB6 ORMDL2 GLS USF1 ELOVL7 LIMS1 CD37 ISG15 HECW2 CACFD1 ICAM1 SH2B1 MADD FNIP2 LIME1 FXYD6 ATP2B1 SLC30A5 BCR CD72 CYP27A1 UBR3 PACSIN1 IFFO2 FCGR3A COXFA4L3 FBXO9 SLC2A6 ZFYVE26 PNPT1 RPF2 ACTR3 C3 BLZF1 TP53I11 TMPO RCC2 MASTL PEF1 ZNF185 FAR1 PCTP ARHGAP9 S100A8 KRCC1 SLC25A45 TTC32 PTAFR CCL20 ACOD1 RANGAP1 DOK1 CPT1A CXCR3 ZDHHC18 DNAJB6 MEX3C REEP5 PUM3 KMO SYNE1 RNF125 RTL5 NINJ1 GPR162 NCEH1 RBMS1 ALCAM ACP5 TOP3B HPS1 KMT5C FAM117A TBXAS1 SNX9 KLRF1 CAMK1G ITPKC RGS3 S100A12 PMEPA1 SP140L ARHGAP45 SDS SMAD3 GGT5 MARCHF9 CHST7 S100A4 MAST3 PIAS3 TMBIM4 SCML4 GTF2A1 DEF6 SNUPN HVCN1 ITM2A FSD1L SC5D YIPF2 NOCT CLSTN1 GLIPR1 MSL3 HSPA6 MDM2 SOCS6 PPCDC SH2D3A POMP CPQ SPARC RABGEF1 HS1BP3 MFSD2A CLU OSBPL7 PLIN3 IL19 ZNF704 SKAP2 RUNX3 CXCL1 CLCF1 MCUB PEX14 INF2 CLIC4 ELOA ANKRD37 NEDD9 THAP2 CUL4A ST6GALNAC4 BAZ1B ADORA2B SLC38A1 ADAP1 CKS1B ZNF451 CBL SPATS2L NFATC3 D2HGDH LTB GBP4 AQP9 SEC62 TAF1 NFATC1 SEC11C CLEC2D TNFAIP8 NAF1 TRIB2 PLD1 PLSCR1 TRIM33 KDM3A VIPAS39 APBB1IP MROH1 INAFM1 TTYH3 MTRFR CFAP298 AP3M2 C11orf96 PHLDA2 GGT1 P2RY6 SLC25A13 YARS1 NACC2 PDP1 TUBA1C ZCRB1 MXD4 PPP1R13B TNFRSF4 ATG7 MET CSTB UBTD2 ELAC2 LBX2 CIITA PHLDB1 ZCCHC7 HNRNPF PDK4 NFKBIB SLCO4A1 ATP2C1 RGS19 TENT4B NOAZFP PEX2 KIF21B BLVRB CHM MYO10 ARL8B LAPTM4A ABL2 BABAM2 PDLIM2 CASP5 LYN ITGB3 RASSF2 RXRA AP5B1 CMSS1 ATG16L1 EPB41L3 TNFRSF10D GTF3A SYT17 TMEM129 MT1G TRAF1 BACH2 UBB GCDH CHD6 GPAT3 CFD LCP2 DNAJB4 WDR7 ZP3 PPP2R5D TMEM131L NSMAF ZNF407 PMAIP1 DENND5A TNFAIP3 STX10 LDB1 CRLF2 USP11 JKAMP PUSL1 FCMR CXorf38 MAMLD1 PSMB9 LTBP3 RILPL2 GEM ZBTB7B SYNGAP1 RNF19A KCNE5 NR1D1 IL10 CTRL PXDC1 MYADM MFHAS1 GPR132 CNOT10 CNNM4 HDAC5 PLA2G4A TRIM36 NCAPD3 SLC11A2 DLG4 LMTK1 MED23 PLSCR3 PLXNB2 UBE2O NLRP1 FDFT1 DUSP18 SSTR2 KLF11 SRC WDR1 CRADD PIK3AP1 CDK5R1 PYGO2 HCAR3 SPTAN1 DOK3 HMGCS1 ATOSB RASGRP1 PABPC4 ZMIZ1 MARCO ARID1A DGUOK PCID2 IFNG STK38 NPAT HOPX HCCS CD5 HDDC2 ARID5B B3GNT2 KLRD1 EIF2AK2 C4A FLOT1 SLC25A24 KIF1C TRIB3 MBOAT7 RGL4 AHDC1 DOCK4 PLIN2 IL7R CHPT1 NFE2L1 NRP2 HBA1 PRDM8 SELPLG DMAP1 COL1A1 HNRNPH2 PTCRA NDUFS3 DEPDC5 IRF2BP1 NRF1 P2RY8 RAB7A RANGRF KDM2A ACTG1 SMG7 IRAK2 ARFGAP3 MAP1A ABTB3 CXXC5 IL21R EMC9 RUSC2 NFIC MED24 SLC39A8 PRR5 SAMTOR BEST1 ACER3 C5AR2 PTGS2 ZNF775 NUDT16L1 MCOLN2 MYPOP VCAN ZNF395 ATP6V1E1 CD55 CENPT BTN3A1 AKAP9 MSRB1 SOCS1 BTN3A2 ZNF366 TMEM109 TSPAN33 MYLIP PTX3 ISG20 SLC38A6 SNX10 OASL SERPINB9 GCLM SAV1 MAP3K4 MRGBP ACSF2 SCAMP3 PSAP ARHGEF3 SPRED2 GRAMD1A FBXO31 ACAP1 SLC33A1 XIRP1 FOXO4 MAN1B1 SLC26A6 HAT1 LRFN4 PLEKHB2 OSBPL11 RFC1 MSC ARHGEF10L SPINT1 ZBTB4 THOP1 EGR3 RETSAT DCUN1D3 ADM METTL1 DUSP1 CHTF18 GTF3C6 CHST15 ETFDH CITED2 IGSF6 RGL1 ATP6V1B2 PRKAG1 SLC35F5 CCNB1IP1 STRN3 RPS6KC1 ZNF33A B3GNT7 UBE2V2 ABCG1 BCAT1 ABCD4 NENF SLAMF7 ARPIN-AP3S2 TJP2 SASH3 DPH1 ELL2 TDP1 FTL CCRL2 NIBAN1 GMPS IFI44 PRKACB DUSP5 CLDND2 GNG11 ZNF506 NDUFAF4 FARP2 TRANK1 PTPN12 TPM4 PKIG TNFAIP1 MARCHF2 SLA DMXL2 TBC1D9 AP1S2 CXCL16 SOCS3 WDFY2 SATB1 CARMIL2 CCSER2 IRF7 MAPK6 TRMT2A ACOX3 EMILIN2 SLC16A6 ACSL1 SFXN3 PAXIP1 BORCS8 OPTN STMP1 CD83 TBCA LYL1 OLIG1

Column: mmc2.csv--Associated_Gene_Name
Genes (2133): CCRL2 SPP1 NME1 CREB1 PSIP1 B3GNT2 LCMT1 MGAT1 ZNRF2 NEDD9 FLT1 CAVIN2 EPB41L3 PNPLA8 C5AR2 ITPRIPL2 MTURN CDR2 ITGB8 ATP6AP2 HMGCS1 CREG1 RIT1 MRAS SNED1 WDR7 SIPA1 ASNS WDFY3 CPNE2 MPZL1 KIF22 CYFIP1 SINHCAF MMP1 ENDOG GK STAG3 ATP5PO PALM2AKAP2 RUNX3 MEN1 RANGRF PHC1 PDCD4 PARP8 TLR5 NABP1 ZNF185 ADGRE1 DTX3 PPA1 TSPAN33 MRPS6 PHF23 ETS2 ABHD16B CCR1 PRPF3 HIVEP3 DNPH1 CAMK1G CRY1 PRKCB LLPH NT5C3A FSIP2 LYSMD2 GGA2 SORL1 CCL20 GAS2L3 SLC33A1 GSDME KLHDC3 BBS2 RDX SERPINB6 FKBP11 PTPN12 PSMD7 NFKB1 TASL LDHB POLRMT PRDM8 DCPH1 EHD1 ATF3 MAP1A TAGAP DGKD IVNS1ABP SIGIRR ELOVL1 SWAP70 SPON2 AGTRAP TCF3 BTG3 MCUB NDE1 DCAF8 SOCS6 CHPT1 ENG LAMTOR1 ZNF331 TRIB3 FUCA1 EGR3 FCGRT IL10 CENPT RPAIN PAM FCMR GCLM PRR5L POLR3E DHX58 PACS1 ADAMTS10 CXCL1 FCN1 RUSC2 PEX14 EIF4EBP3 PER1 MARCHF2 COL18A1 CDS2 ATG16L1 ITM2C C6orf120 SLAMF7 BIRC2 D2HGDH IFNGR2 SNX10 SELPLG DBI PUSL1 PIGH PYGO2 CFD ACER3 ST3GAL4 KIAA0513 OLIG1 MDM2 MSRB1 FOLR3 MMP23B IARS1 IGFBP4 CST7 SLC25A38 DUSP8 C1QTNF1 VPS26A STAT4 UBE2E1 ANKRD37 RP2 GOLGA8B OAS3 RTL5 CCL4L1 SERINC2 ACOD1 ADAM9 HMOX1 IDS DDX11 TNFAIP2 HPN PACSIN1 MLLT10 RNF144B FBXO8 PPIF GCLC PLEKHO2 RND1 BRD8 TNFAIP8 ELP2 TGFBR2 SERTAD2 CCR5 TMBIM4 MZT2A TIMP2 LMTK1 NIPA1 ABCG1 CTSA MKNK2 TRMT44 ATOSB KLRK1 BAZ2B NOCT MPHOSPH6 CD59 DPYD MRPS10 DDIT4 CHMP2A DPYSL2 ERICH1 GATA2 TAF9 JCHAIN NINJ1 PSMD5 USP11 CEBPD FCGR2A FARP2 LYAR MAP3K7CL SAMSN1 ENOSF1 CXCL5 OGFRL1 TRMT6 ZNF33A TPM4 PDK4 RGS2 PLAGL2 MLH1 AREG SAP130 ACAT2 SIRT6 CSF2 ELL2 NACC2 RAB3IP FOXN3 GTPBP2 DNAJB6 TSPYL4 SFT2D1 ZNF274 ATOSA RCSD1 MDGA1 FAM53B SEC61A2 TNFAIP6 PMP22 ULK1 SLFN11 NSMAF ZNF668 TM4SF19 SERF2 IL1A TLR2 POLE3 SLC35E4 WDR47 PLA2G7 BANP MBOAT7 MMP10 SGF29 C3 ITGA2B IL6 USP21 EZH2 SMPDL3A NCR3LG1 IRF8 SETDB2 NUCB2 GTF2IRD2B TOGARAM2 NR3C1 PPBP TBC1D9B CFAP298 TNS1 USP20 ZBTB10 MRGBP ZCRB1 MAPK13 TMPO CASP2 EMC9 KLRF1 CD40 ZFYVE26 ABL2 CORO1A PNP NEU3 RAP1B ABCA2 KCTD7 TMEM131L S1PR1 MARCHF9 FOSL1 GPRC5A XKR8 RORA AP3S2 LRP12 ZNF438 CYP27A1 TLNRD1 EVL CARMIL2 RNF26 TSC22D3 DHX34 GPR137B RAB32 AP5Z1 CCL4L2 GJB2 STK26 BACH1 SNN TESPA1 ABHD2 ST6GALNAC6 MAP7D1 OSTM1 RBKS ATRX BCL2L12 SYK BMF MOB3C NCOA7 BORCS8 MAST3 CPT1A CARD11 GRB10 SPRED2 IL21R LMTK2 MAP2K3 GCDH UAP1L1 PI4K2A RNF125 REXO2 AQP3 RNF130 CCL3L3 HDAC5 KCNE5 CSF3 PLCXD1 SIGLEC10 CUL4A TLR4 PIM2 PPP1R16B OSBPL7 LBX2 NDUFV1 SEL1L3 GLMP GLRX3 ZC3H11D FADS3 OSBPL11 TUT4 VIPAS39 LILRA2 STK17B SEMA3C FNBP1 MLH3 DNMBP VAMP1 DDX24 PLEKHM2 GNPTAB COA6 CDC14A NIFK CHAC1 ZDHHC7 FAM20C BCL11A HMGCL IMP3 RPUSD1 NUMA1 ZBTB7B USE1 SPINT1 IFI44 MARCO HTATIP2 CLSTN1 SATB1 PPARG SMG7 PSMB9 ICAM1 PMEPA1 MUC1 ARHGEF11 ESAM BZW1 PIK3CG PFKFB3 MTRFR HSPA6 ADAM28 GPR162 HERC6 RCN3 ANKH CLSTN3 SLC25A13 SLC38A1 MXD4 IRF2BP1 ACSL4 NFIL3 ACSL1 MMP9 AK1 LCP1 MFSD1 EBI3 XBP1 CIITA KIN SLC30A5 ZNF395 CAMK1D FAM117A PACC1 MAN1B1 CALHM2 LIME1 CDK2AP2 YIPF2 RNF113A ADNP2 STMP1 CPVL TMEM54 VENTX RSAD1 SLC12A7 CIAO2A IFFO1 CCDC86 IL1R1 SIDT1 RRP7A F3 ITM2A CLDND2 UBC C11orf96 POU2F2 MARCKS OAS2 BCAT1 MFSD2A LIMK1 CABIN1 MCOLN1 PGGT1B EZR FPR3 SGTB BAALC GP1BB TM2D2 MGAM ABCB1 TTC39C ITPKB CUEDC1 SIGLEC15 PLAAT4 PLCD3 IRAK2 UBE2O TNFAIP1 TNFRSF4 TNFRSF21 LTA4H MASTL ACVR2A PLSCR3 TRIB2 MX2 OXR1 SIK1 RAD23A TOB1 TSC22D1 CD44 DOCK4 MYL9 LAMB3 POMT1 GLS LMNB1 ACSF2 ICAM5 INAFM1 IRAK3 IL27RA STX11 SNX20 CALM3 PRKACA PASK SLFN13 S1PR4 TECR FAM131A EGR1 NCKAP1L ARID5B RINT1 TAF13 HCCS LILRA3 LGALS3 PLPP3 PPM1M SH2D1B TMEM263 VPS37C RNF126 SERPINA1 SLC17A5 CNOT10 CXCL2 TOP1MT JOSD2 ARRDC4 CPSF2 GNG2 DHRS3 SOCS1 SLC15A4 CFLAR DLD SNUPN CLEC1B CDK17 SCAMP3 RGS3 OCIAD2 MFHAS1 ACTR3 TXNIP MAP3K5 IQCN MAML2 DUSP3 MAP4K1 IFNG RCN2 TRAF1 SLC35F5 CD55 PATZ1 LYSET PELO EEPD1 CLPX RAB2B SLC7A5 ZNF775 LHFPL2 LRIF1 PDK1 COXFA4L3 CNNM4 TNFRSF1A SIRPG PEA15 IL15RA COQ8A HBA2 ACP5 SEPTIN1 VAC14 CDKN2B RASAL2 TBC1D7 DCAF5 PLAU PLK3 SERPINF1 SLC49A3 LY6G6F APMAP ATP1B2 YPEL3 GNAQ SYNE1 AK4 CSF2RA SPATS2L DNMT1 IRAG2 AGAP4 KDM4B IFI6 IL2RB WDFY2 FBXO9 MAD1L1 INTS9 COMT PHF11 CXorf38 CHMP6 XIAP SRC RGS14 DNTTIP2 ZNF516 GBGT1 NT5DC2 H2AX IFIH1 MOK SYN1 HAUS8 TUBB1 DNASE1L1 LAMP3 TRANK1 H2AC6 PPP1R15A ZC3H12A IL1RN SNRPB2 RAP1GAP2 WDR74 INPP1 GOLGA8A HNRNPH2 SPG21 CD93 ARHGAP10 LY96 XIRP1 DERL3 CLCF1 ORMDL2 ETS1 ARID5A RBM17 KRT5 IRF4 CD163 NUP210 IGSF6 ST6GALNAC4 PDE4D SMC4 TMEM51 BLM KDM2A CALHM6 IDI1 CAMKK2 NEDD4L YPEL4 TRIP10 BAD TKFC DOK3 ANXA4 CD68 OSM TMEM250 CAMSAP2 TUBA8 ATP6V0A1 TTC4 NFE2 TWF2 APBB1 FPR1 ITGB5 CD72 IER5 PHF12 ZNF277 TJP2 NEIL1 IL19 CITED4 CSF1R DMWD ANKZF1 UBAC1 NRF1 RNF215 STX10 SLAMF1 MTMR11 THAP2 ZC3H12C E2F6 ASGR2 EIF4ENIF1 PPP1R15B SLC1A5 CEP89 PHKG2 MTHFS AMDHD2 ANXA5 SLC25A24 SPTBN1 SLC44A2 ISCU TMEM273 ENGASE ATG16L2 ASTL MTHFR FAXDC2 USP12 HERC5 FAR1 WDFY1 CHCHD7 F13A1 HBEGF GRAMD1B KCNJ15 SLC25A45 SMCHD1 MRPS24 TCF7 SCML4 RAB1A ARHGAP21 ATP6V1E1 SLC9D1 TNFRSF10D TIMCC CCL2 CCDC69 EIF4EBP1 ACTG1 OSCAR ITPKC NUDT16L1 GARRE1 DESI1 STAT5A MCTP1 E2F3 PAX8 SLC7A7 ABI3 HLX RFFL RBM47 RABGEF1 P4HTM SNRPN PSMA6 RASGRP1 UROD NOP10 MYLIP NDUFAF4 ADAP1 RGL1 FUCA2 CARD16 KLRD1 LTA ANKRD9 HGSNAT PDLIM2 IFIT5 NUP133 ATP2A3 NDUFS3 CHM ITGA1 SLC25A19 BST1 SYNPO2 MXI1 BTBD19 IRF5 KIR3DL2 KAT6B SAMTOR EDN1 CTDSP2 GATA3 SC5D ABTB2 TRABD TIPRL GRK5 KLF11 SMG9 PAPSS1 NXT1 IK PTGER2 DOCK9 TDP1 NCKAP5L INPP5F UBB PDK3 ABTB3 MCM5 MGLL TSPO ZNF697 NUCKS1 C12orf57 GM2A ALOX12 TRPV2 AMZ2 RGS12 PID1 RASGRP2 MRPS34 NR1D1 NUP58 PTPN7 PPT1 PLEK RAB12 HYCC1 FCRL3 MFNG NHERF2 SGMS2 HS3ST3B1 KDM6B RASSF2 CRYZL1 MXRA7 MYO1E SH3BP5 CACNA2D4 BIRC3 SLA2 PTEN RCC2 GFI1B LPCAT3 PTPRCAP DBF4 ASPH ERBIN CYP3A5 CKB ARHGEF10L FOXO1 WTAP SH2B2 MAPKAPK3 RIPK2 SLC38A7 CD80 PELP1 ZNF407 TMEM185B GZMM LTBP4 MROH1 POLR1F SH3BGRL3 PLSCR1 CHSY1 SAV1 HECW2 PNPT1 FCHSD1 SMAD3 SYT17 S100A9 MRPL15 STX7 GMPS PLIN2 CCL7 CXorf65 RTN2 GRK2 AP1S2 TNFAIP3 C1QTNF12 PHGDH HBB GPR108 CBFA2T2 C2CD2L PSTPIP2 REEP5 CD63 RANGAP1 NEDD4 PTX3 APBB1IP MGAT4A CHMP1B PPP1R13B SLC12A8 ZMIZ1 PTGIR PNRC1 ZBED5 G0S2 MARK3 SARAF NECTIN1 CYB5R2 ISCA1 UPP1 CLEC2B INIP CCDC85B UBASH3B VASP BCKDHA SLC43A3 SYTL3 LSM4 MSI2 BUD23 GRK3 SFR1 S100A12 OPTN NCF2 OTUD1 PDP1 ODF2L VMA22 AP5B1 TNF EIF2AK2 MPV17 PLXNB2 KDM3A ESYT1 NDUFV2 BATF SNX16 HBA1 MRPL44 HIVEP2 UBTD2 BMI1 CFB ZNF219 TXN CHST15 TP53I11 MYPOP LIMS1 SPNS1 PHLDA2 CDK14 PDE4B S100A8 TBC1D2 GASK1B PVR LMAN1 BCOR HES1 JKAMP RGS1 RAB7A RPS27L THAP1 PLA2G4A EPB41 ZP3 NCAPH2 PRKCI AEN DCUN1D3 HNRNPF NDUFAF2 ZNF704 IL23A ELOA DGCR6L GTF3A CCDC157 MPIG6B GGT1 PEBP1 JDP2 XCL2 TOM1 BTN3A1 OSGIN2 N4BP1 DDX60 APOBEC3D GPR68 SLC39A8 PCNA HIP1R SLC35E3 SRPRB ATXN7L1 YRDC KATNB1 H2AC18 ETV3L YLPM1 SEC22C MSC PXN IFNGR1 BCL2 ZNF366 PCTP SELENON DENND4A RALGAPA2 ARHGEF1 MAP3K4 CXCL8 DNAAF1 SQOR ADM RFNG ADA IL1B TDRD6 TMEM14B RFC1 HVCN1 SPINDOC PDE7A BCL6 TGIF1 LLGL2 LYN CBLB ABLIM1 CHST12 MEFV BTF3L4 KCNAB2 TNFRSF18 TSPOAP1 CAPG CXCL16 PURB RAB21 CD79A TCF7L2 PEX2 FBXW4 MT-ND6 SIRPA BET1 RHCG MAPRE3 SUMF2 RNF19B GDE1 STX12 SPSB1 CEP78 ARHGAP5 METTL17 CAMK2G PLIN3 NT5M MGST1 TMEM40 RASAL3 PDK2 PRKACB CARS1 ANXA2 DUSP18 WIPF1 HDAC2 PRKAG1 CACNB1 NFE2L3 CD4 TTC32 CDIPT NPL FYB1 RNF19A INTS6L HAPLN3 DHRS9 THBS1 B4GALT1 DNAJB4 ZNF296 TMEM129 CEP135 PPP2R5C DYRK3 EMB SLC16A3 FERMT2 CCDC28A ZDHHC11B LYRM4 NISCH ID2 C1orf122 PPCDC MRPL52 NHERF1 GTF2I ITGAL MCM4 GALNT6 KCNJ2 NT5C2 PCED1B CD69 PLEKHB2 BACH2 CBX4 PHF19 EPM2AIP1 RIN2 CASP10 AVPI1 RAP2C LIPN ABHD17A ST3GAL6 VAV2 LYZ DUSP1 CMTM5 RNFT1 RASSF4 MS4A7 AUTS2 TMEM88 OSGIN1 PBX4 WDR6 SYNE2 SIPA1L2 ZNF503 GEM SPOCK2 S100A11 HEY1 SLC22A1 PIK3IP1 UBR3 ATG2A SEMA7A SLC2A1 LBH IL7R POLR2A PELI1 HIP1 TTYH3 TRMT5 CNOT6L COPS7B GALT PIAS3 ABHD14B POLR3D PLD1 ATP2B4 SERPINB8 TMC8 DMAP1 ARHGAP30 TNFRSF25 IFITM3 YIF1A IL18 KLF12 KLHL22 P2RY6 PPP4R2 PIK3AP1 LENG9 AIF1 MARCKSL1 DUSP5 COL1A1 GGT5 PTGR1 PLEKHF2 TBXAS1 LYRM1 ST14 SLC1A3 TNFRSF9 ATP2C1 GTF2A1 CKAP4 SLC66A3 C6orf136 HK3 TRIM33 GSR GPR157 DUSP16 PHLDB3 LARS1 SLC1A4 NAGA PDSS1 NKTR NR4A3 SLC25A34 FERMT3 MAFF PPP5C RRAGC TRIM36 SLC7A11 ARFGAP3 DMXL2 TARBP2 ZEB1 FGL2 CASP1 RBM38 RASA3 ITGAE SASH3 CCZ1 PSAP LRRC25 DNAJA4 SLC7A1 JAKMIP2 VAMP4 M6PR SESN2 DEXI STYXL1 EVI2A PF4 TPM2 PRR5 TBCA LIMK2 RIPK3 LCP2 PRKX LSS NXT2 RDH13 H2AC17 ZBTB43 SNX9 NUP188 FLNB CD300E PKIG FLCN CSTB RNASE2 C4A C9orf72 EOGT ZNF428 LEPROTL1 TBC1D30 TSEN34 IFFO2 RAP2B COPRS PMAIP1 NPC1 OASL DPY30 CLIC3 PPARD MAP4K4 ARHGEF3 IL36RN REPIN1 MMP19 PHACTR1 ZNF358 TMEM243 THEMIS2 TFEC MAFG ATP6V1A COQ10A SOD2 RRAS2 TREML1 ATP2B1 MYADM PLXND1 HDAC9 DENND1C RRN3 PTGS1 NLN TDP2 AKNA CDC42SE2 INSIG1 HACL1 PPP2R5B CLEC2D ANO6 MPEG1 LPL FLOT1 SLC16A6 FHL3 GNG11 UBL7 IL6R CD5 APOBEC3F IFI30 TMEM109 FNIP2 IER3 ANKRA2 METTL1 SLC3A2 EHF PIK3CD NR1H3 CENPC GMEB1 MAFB ADAMDEC1 KLC2 ADPRH F8 SH2D2A ALCAM SYNGAP1 IL11RA PMM2 CSNK1G2 SEC62 TPP1 SMS FOXO3 TUBGCP3 ARHGEF2 CFAP20 GTF3C1 RABL3 STMN1 RCN1 TARS1 SIVA1 PLCG1 POMP NARF XPC NIBAN1 PDGFB ZDHHC18 DCSTAMP MACO1 MR1 THOP1 TMEM230 MIA3 ATXN3 SLA GTPBP4 IL18BP CSRNP1 PTGS2 SCD FH SFXN3 SERPINB2 POP7 ASAP1 BBIP1 MT1G CPSF1 CDKN1B LSR ZCCHC7 SLFN5 MRPL9 RHOU ADORA2B IRF1 ITGAX CCPG1 NUMB HES4 ARSB LDAF1 MAP1LC3A ARAP3 MID1IP1 SLC35H1 GPNMB CYP1A1 PTP4A1 ENC1 HSPA1A SESN3 CYB561A3 PDXK YARS1 CCNB1IP1 UBE2D1 CTSL NFATC2 GLA SNX8 CCT5 JUND CHMP5 STRN3 NEK6 STIM2 CARD6 CCL18 TEP1 GADD45B PHLDA1 TGFBI PHLPP1 PRR16 SPINK1 NUSAP1 CANT1 GBA1 ARHGAP45 ATP6V1B2 FCER1G ARPIN-AP3S2 MTF1 GATAD2B SH3BGRL FTH1 TRPM2 LRFN4 CLIC4 IL24 RUBCNL TBL1X RERE PILRA CSF1 RNASE1 RFX1 MYO10 CTDSPL2 NFKBIB ATXN7L2 MAP3K14 SLC41A2 TANGO2 PLBD1 ETFDH SUV39H1 PRKCH PUM3 INHBA TRMT2A STX4 HSPA1B RRAD USF1 KCNN4 YBX3 KIF1C SCN1B GCKR STARD4 ACTB NFKBID TOP3B ICAM4 CXCL9 FNDC3B FBXO30 BAZ1B SLC41A1 NID1 TMC6 TMT1B RIGI GOLGB1 LITAF NUDT14 CREB5 RNF13 NRP2 NFATC1 NAF1 B3GNT7 KLHL12 WIPI1 FOXP1 TENT4B MS4A14 HEBP1 PISD TIPE1 SPART SLC38A6 NEU4 ELAC2 ZBTB44 NTAN1 ITGB3 TREM1 PIM3 IL36G UBLCP1 RBBP8 TRAF4 RASSF1 NFATC3 CASP5 CD83 FBXO31 GPR18 ZFP36L2 PLXNC1 OLIG2 STK32C MET DNLZ PROZ MYO1F DMPK FTL GZMB NFAM1 P2RX4 TRIQK KMO UGCG NQO1 LAMA2 DUSP2 IFI27L2 IL4I1 SPN ALOXE3 CASP8 EBF1 FLT3LG EIF1B CXCL3 MAMLD1 TXLNG GBP3 SP140L PI4K2B CRADD RHOQ PRPS1 TMEM38B ARMC7 ACSL5 NFIC SPARC LDB1 SGPP2 RBMS1 MTIF3 UVRAG ATM DNAJB9 SOCS3 MTFP1 CD37 SPRING1 ADA2 STARD3NL ZNF821 EPRS1 CDC42EP2 ZC3HC1 NR4A2 GAPT AZI2 FCGR3A CELF2 ZC3HAV1 VCAN KRCC1 NBL1 SLC15A3 SAMD3 KLF16 TMEM52B BPGM SRXN1 CCL3L1 DCXR AHDC1 RASGRP3 FLVCR2 ZBTB4 COX17 PTCRA ARPC4 HMCES ADCY7 ACOX3 PEF1 SEPTIN5 RILPL2 CRTAM DTX2 MUTYH HOPX TNFSF14 IRF7 TAF1 HCAR3 LAPTM4A GBP2 DPH7 CYB5D1 PROSER1 TPST2 PFN1 COL7A1 UBE2E2 TNRC6B DAB2 ITPR1 DUSP4 PLAUR CDCA4 RNF166 NFKB2 LPCAT1 RRAS ARL8B CPQ ADD3 SCML1 H1-0 NFE2L1 BBX KANK1 MAF MADD PABPC4 TNIP3 SLC36A1 INPP4A SESTD1 INF2 KLHDC2 SLCO4A1 ARAP2 CD101 SLC26A6 CCL23 SETD3 LTBP3 REL SLC17A9 MSL3 CITED2 TPRA1 ATP6V1F GTF2F2 GORASP1 GSE1 ADCY9 ARL5B ZNF506 SERPINB9 RIOK1 FAM78A CD36 ELOVL7 NLRP1 PTGDS MINK1 CRLF2 LYL1 OSBPL3 SLC25A22 PDIA4 MELTF SPTAN1 MSANTD3 BCL9L TALDO1 PRDX1 NPTN RAPGEF2 CORO7 MSTO1 MAP3K8 GFM2 ADGRE2 RNF5 TICAM1 RPS6KC1 KCNA3 TBC1D9 RHBDD3 TMEM120B PAXIP1 TEX10 SLC2A6 DNASE2 CCR7 CMSS1 ZNF276 LMBR1L NOAZFP ABL1 POLE NRGN MTHFD2 CDK5R1 ALKBH6 RGS19 AGFG2 KIF21B SEPTIN6 NPHP4 BMAL1 ZBTB18 XPO1 CLEC4E SEC11C SMYD5 BEST1 CLEC5A ORAI3 CCL3 BACC1 PTRH2 CASZ1 EPS8 CCL5 IL2RA PGGHG PNPLA1 TP53I13 LEPROT DMTN TNFRSF1B SDCCAG8 SPEN LBR TIPARP MT1X SCARF1 LYRM2 ZNF784 ISG15 PDS5B RCAN3 ISG20 CDC42EP3 DGUOK CFAP36 STK38 BLVRB XCL1 COPS7A PPP1R13L INPP5D ETFA GOT2 FXYD6 CHD6 CIZ1 PKD1 CYB5R4 GCHFR TXNRD1 PI3 CD48 HAT1 CERS4 GLIPR1 UBE2V2 SH2B1 RHEB LIMD2 MITF ATF7IP2 ZNF385A PDCD1 NCEH1 REV1 HDDC2 MMP14 B3GNT5 HNRNPC TLR1 S100A6 LACC1 BCL2L11 RHOH MRFAP1L1 LDLRAD4 BABAM2 LTBR RGS18 ADAM19 MAPK6 NOP56 ATP6V1H PLAT SESN1 TNS3 MCOLN2 CCDC88C CKS1B NAB1 ZFYVE16 MEX3C RASA4 NR1D2 APP CTSB PPP2R5D HERC1 JADE2 IQSEC2 DENND5A PARP1 BCL2L1 UPB1 RREB1 TP53BP2 TNIK TMEM123 WHAMM YAF2 PCID2 KIF13A TMEM245 GIT1 OSGEP SERTAD3 TRIM16 SLC11A2 PPP3CC DRAM1 FLI1 ADGRB1 LILRA1 GCH1 TMEM138 S100A4 P2RY8 CXCL10 AP3M2 NSRP1 RNF185 KCNMB1 TFPI2 SDSL CCSER2 RPF2 CDC25B RENBP VNN2 NCAPD3 SLC23A2 HEXIM1 SLC16A5 SSTR2 CYP1B1 MED24 CBL FAM50A PDE8A FDFT1 IFITM1 CLEC12A WEE1 GPHRA PTPN9 IGF2BP2 EIF2S2 CMPK2 SH3BP2 SLC37A2 DDX21 CREM TUBA1C FGR ADORA2A CDK19 CLU PTPA PTAFR NASP BCL2A1 TOB2 DHCR7 PTK2B WSB2 CLEC4A APOBEC3G SYTL1 KIAA0930 MED23 FOXO4 LMO2 CTSW CTRL RXRA SECTM1 ADCY3 OSBPL5 NENF ZFX APEX1 FFAR2 PCK2 BICDL1 RPP30 SH2D3A UBE2R2 NLRP3 GPR132 TMEM106A SHMT2 WHR1 EVI2B DYRK2 NAMPT FAM222A NFKBIA ARPC5 TAMALIN AMPD3 WBP2 ELK1 BAG3 ITGA4 TSEN54 FCAR HPS1 NKG7 BLTP2 GLCCI1 LATS2 DEPDC5 IL7 DPH1 GP9 WDR1 TTC7B GRINA SHISAL2A GRAMD1A GADD45A CRIM1 CFP RRP1 EML4 ST3GAL1 ARID1A CNOT12 RETSAT GLUL TBKBP1 SEC31B PLTP HS1BP3 AKAP9 BLZF1 ADAM17 PHLDB1 DLG4 POLB NBN ARHGEF40 GNPDA1 TRAF3IP2 ANAPC13 RAB29 TLE5 CXCR3 SRPK2 FAM149B1 FSCN1 PRKAR2B CD14 WHRN TENT5C CXXC5 PXDC1 RWDD1 NPAT CACFD1 MTMR1 ADTRP RCBTB2 VPS29 GBP4 CHTF18 CD180 TXNL4A NFE2L2 GSTO1 DEF6 SFMBT2 DAGLA ATP13A3 EREG RPRD2 ATG7 CAPN15 IL18RAP AQP9 GPR84 CSTA SDS KYNU HSH2D SDC2 SLC7A6 KPNA2 CHST7 TUSC2 THYN1 SNX27 SLAMF9 BTK CXCR4 ATP8B4 SSH2 DOK1 SUSD6 BCL10 TSPAN4 CHST2 IRF2BP2 KDM2B P2RY10 ABCD4 EMILIN2 ELOC SNRNP200 PIGV EPG5 POLD1 TMEM132A MTHFD2L H1-2 HCAR2 CYCS BRD3 YWHAE PYROXD1 BLNK KMT5C ARHGAP9 TNPO1 SIAH2 GNS BCR COMMD5 GTF3C6 FCGR1A FSD1L EXT1 BASP1 PIGA LTB STIMATE PFKFB4 PHAF1 ZNF451 TTC3 CPAMD8 SKAP2 ACAP1 RGL4 PLAC8 BTN3A2 SIGLEC9 C5AR1 LILRA6 CCL4 IFIT3 F8A1 NFKBIZ DNAJC3 ATP13A2 IL20 RRAGD TSPYL2 ZC3H12D
